Gene lists read by software from the paper's tables and supplementary files (Rummagene). Names were converted to human gene symbols, whatever the organism studied; row order is not kept.

Genes (19): FA2H, IGLL5, NME2, CPXM1, ESM1, HID1, CCL8, AGER, NTN4, MZB1, CFH, GLDC, ERFE, ARSJ, TNFRSF17, CADM1, DKK2, DMKN, JCHAIN
Column: fcvm-11-1385457.nxml-Table_2-Upregulated_transcripts

Genes (19): CEACAM8, MAK, ZBTB16, NPM2, PDZD7, MCEMP1, INHBA, DAAM2, PFKFB3, IL17RB, TLR2, KCNE1, ABCA13, SFRP1, LCN2, IL18RAP, CLEC4E, CRISP3, NPC1L1
Column: fcvm-11-1385457.nxml-Table_3-Down_regulated_transcripts

Genes (15): VNN1, DAAM2, C1orf105, TPST1, MPO, CFH, GGT5, IL18RAP, HTRA3, WSCD2, TMEM171, CHIT1, PLIN4, PHF24, SEMA6B
Column: fcvm-11-1385457.nxml-Table_4-GWAS_or_disease_related_transcripts

Genes (24): IL18RAP, CFH, ENTPD2, IL17RB, ESM1, INHBA, CLEC4E, PIGR, GPR83, TP73, ZBTB16, HRK, TLR2, TMEM171, FN1, FKBP5, PSMB8, RSPH14, SFRP1, AGER, LCN2, CCL8, PFKFB3, GGT5
Column: fcvm-11-1385457.nxml-Table_5-IFN_response_genes

Genes (9): CEACAM8, ACTB, CXCR2, ALPL, CTSG, IFI27, BPI, MPO, RSAD2
Column: fcvm-11-1385457.nxml-Table_6-Gene_symbol

Genes (137): HSD17B1, NOS1AP, ABCA13, A3GALT2, C1orf226, CNGA4, ESPN, KIF26A, OLFM4, ALOX15B, CPXM1, NUP210L, C1orf105, CLEC4E, TLR2, LILRA2, TRIM6, BEX1, SLC5A9, CYYR1, HTRA3, VNN1, CHIT1, CDH6, MYBPHL, WFDC1, SAMD15, COL9A2, CADM1, PIGR, IGLL5, KCNE1, SLC51A, CGN, HID1, ARMC12, ABCC11, FA2H, GAGE10, CEACAM6, DMKN, KLHL35, DNAAF4, OLFML2A, WSCD2, COL17A1, DKK2, NPC1L1, PLEKHG7, INHBA, TPST1, H1-1, NTN4, COL13A1, GPR83, STK32B, JCHAIN, DAAM2, ZBTB16, IL18RAP, SLC47A1, ELAVL4, CFH, ZNF608, CRISP3, EPCAM, SGCA, VSTM4, NETO1, PER1, ASTL, SEMA6B, LTF, PSMB8, MPO, TMIGD3, CCL8, TMEM119, INHBB, MAK, DAB2IP, CEACAM8, ERFE, PFKFB3, CALY, SHROOM2, HRK, ASB16, CTSG, ESM1, SLC4A10, GLP1R, DNAJB5, MMP8, ORAI1, ZDHHC19, PLIN4, KLHDC7A, CNTNAP3B, MZB1, NPM2, FOXC1, TP73, PHF24, RNASE1, ARSJ, TMEM132C, RUMY1, TMEM171, RIBC2, IL17RB, RSPH14, FN1, GABRB2, GGT5, MYLK3, LENEP, MAOA, DRC7, FKBP5, MCEMP1, ENTPD2, LCN2, ECHDC3, PLEKHH3, BPI, AGER, NME2, RNASE3, PARD3B, SFTPB, PDZD7, ZNF730, SFRP1, TNFRSF17, TMEM253, GLDC
Column: Table1.xlsx-MAIN_Organized-Gene

Genes (140): NPBWR1, SLC4A10, IL18RAP, GLDC, SEMA6B, TP73, ESM1, ZBTB16, MCEMP1, FA2H, LENEP, CCL8, ASB16, COL17A1, IL17RB, ERFE, DAAM2, ARMC12, MAOA, TMEM171, CFH, CALY, OLFM4, CNGA4, TMIGD3, PER1, C1orf226, RSPH14, BEX1, VNN1, CPXM1, ARSJ, PSMB8, SFTPB, PHF24, RNASE1, SLC47A1, SLC5A9, NETO1, ABCA13, NME2, PIGR, IGLL5, COL9A2, EPCAM, JCHAIN, SGCA, MMP8, SHROOM2, WSCD2, CNTNAP3B, CTSG, CHIT1, ABCC11, TMEM119, ZNF732, HSD17B1, TMEM253, CGN, DNAJB5, LILRA2, GAGE10, GLP1R, ASTL, GGT5, C1orf105, ENTPD2, CEACAM6, PLIN4, NOS1AP, CADM1, PLEKHG7, DRC7, FN1, A3GALT2, AGER, COL13A1, TMEM132C, CYYR1, WFDC1, DKK2, MYLK3, MZB1, HRK, MAK, KLHL35, TRIM6, ECHDC3, VSTM4, CDH6, DNAAF4, GPR83, HTRA3, TLR2, BPI, CEACAM8, KLHDC7A, SFRP1, FKBP5, FOXC1, SAMD15, MPO, CRISP3, DMKN, ESPN, CLEC4E, RUMY1, NPM2, NTN4, TPST1, PFKFB3, INHBB, ZNF730, SMCO3, NPC1L1, PARD3B, DAB2IP, H1-1, ZDHHC19, LTF, INHBA, TNFRSF17, STK32B, KIF26A, ZNF608, NUP210L, MYBPHL, ORAI1, RIBC2, RNASE3, KCNE1, OLFML2A, PDZD7, LCN2, SLC51A, GABRB2, ALOX15B, PLEKHH3, ELAVL4, HID1
Column: Table1.xlsx-Alpha_sort-Genes_with_p_0_05_and_fold_1_5; Table1.xlsx-Alpha_sort-Gene

Genes (5): CEACAM8, ZBTB16, ARHGAP24, NPBWR1, CNTNAP3
Column: Table1.xlsx-Alpha_sort-Alias

Genes (1395): RCL1, GOPC, CISH, KRT18, RRM1, FGFR4, CARNS1, C15orf62, NT5C3B, BRMS1, ASB1, CBLB, SLC31A2, SMAD7, MEA1, SPINT2, LOXHD1, AGPAT2, SUMO1, ACTA2, DGCR6L, HSPA13, SEPTIN2, RSPH3, NBPF8, BCKDK, BEX5, ZSCAN12, CNTNAP3, RPGRIP1L, MAP3K1, PYGM, NUDCD1, PCYT2, HS6ST1, ITGA5, XBP1, CD5, IP6K2, IL18, SCML4, MAD2L1, ZNF460, NLRP1, CALCOCO2, SAFB2, POLR2E, TEPSIN, ECT2, ZNF570, SLC11A1, CRYBG2, NFKBIA, BBC3, DRC7, WBP4, ZNF548, EMC6, ERFE, TET3, TOX, ABTB3, MPO, FZR1, PLEKHA7, IKZF2, LRP3, CHIT1, MBTPS2, LLGL1, SHROOM2, NIPAL3, C8orf76, INSL3, SLC4A10, MRFAP1, ENTPD2, SEMA6B, GZMK, CFAP298-TCP10L, OLFM4, CHRAC1, IL1RAP, NNT, ATP1A3, INHBA, CCDC124, ATAD2B, TTC39C, ELOVL1, TG, TRAF3IP3, AURKAIP1, SHROOM1, ARMCX5, CCSER2, ASTN2, RAB31, FCGRT, AP5Z1, CTSG, KIF26A, DAAM2, LAPTM4A, CIMAP1B, C12orf76, RCN3, SWT1, ABCC11, IRAK3, ADORA2B, MKNK1, HECW2, MID2, PEX14, MMUT, OXA1L, ZNF329, GPR174, GMPPB, ZNF721, GIPC1, MND1, TTLL5, TUBG2, LXN, TP73, MANEAL, ZNF841, REL, ASTL, TXNIP, PRADC1, HSD17B1, ARL4C, CYBRD1, ENDOG, TBX21, METTL21A, PRSS57, SHB, TCTN3, TRPS1, FA2H, ZNF551, ALDH2, WFDC1, CD1D, COL17A1, CACNA2D2, MAIP1, MID1IP1, YPEL3, TBC1D8, GLB1, FCHO2, RNASE6, ST6GALNAC3, SERPINB2, SCPEP1, LRG1, DEDD, MAF, ATP10A, TSEN54, DZIP1L, TMEM179B, MAGOHB, UQCR11, OLFML2A, RBBP7, DCLRE1A, AGFG2, PRCC, C12orf57, TPK1, C21orf91, GOLIM4, HPCAL1, USP8, CLIP2, IKZF3, RNASE2, SLC6A12, KRCC1, CACNA1E, NPC1, CDH6, TRAPPC6A, GALNS, OTULINL, SLC9B1, MYBPHL, SCLT1, TMED10, CNTROB, ZNF324, ARMC9, FBN2, KLF11, POLE2, S100A11, TMEM252, REM2, DZANK1, SULT1B1, RBBP8, PLD1, ZNF383, TAF12, HRH2, ANKRD23, MSRB2, MAB21L3, PPM1D, CARD16, DDX39A, ACADM, ZDHHC7, KIT, MIB2, ATM, ZBTB38, FAM117A, NXF1, STPG4, GALK1, TAS2R4, DBF4B, STK26, CPS1, XTBD1, LRATD2, CENPL, VMP1, TRIR, PRKACB, TESK2, AP1M1, TSC22D3, S1PR3, LTF, SEMA4C, ZIK1, SLC51A, TAGLN, RAC1, FRAT1, VPS37C, ELAVL4, GNPTAB, PCDH12, ZNF543, TARP, TOP2B, BIK, SNU13, DTX3, SFTPB, TXNL4B, TPST1, SLC41A1, ERLEC1, BCAS3, PSTPIP2, SPI1, TTC22, GZMA, RNLS, PLEKHH3, CLK4, UBL7, BPI, PYHIN1, CEP57L1, RFLNB, TP63, VAMP3, CREB3L2, STUB1, PIK3R1, MOK, P2RY13, STK3, PIGR, PAAF1, POLR1D, KLHDC4, SLC1A3, SHARPIN, ANK3, NAA40, ZNF732, MYLK3, TMEM132C, ARSJ, GAS7, PTTG1IP, LRRC63, ZFP30, PFKFB3, CENPX, IL17RB, TSPO, NRIP3, FAM209B, PDIK1L, RAB5A, GALNT2, PRDM8, RIBC2, COLQ, GSPT2, SORT1, FIP1L1, GRN, LPIN1, DDR2, ICOS, MYO10, SMARCD3, CD6, PLXDC2, ATAD5, IL15RA, KANSL1L, PDCL3, SKAP1, CALM2, PLAAT4, CLMN, SIPA1L2, WWP1, ERG, CROT, TMEM80, STK32B, CNPY3, SEPTIN1, POLR1A, DSC1, KIDINS220, RPGRIP1, PCMT1, CALY, PANK1, TMEM259, MTARC1, ZNF264, TBCC, HADHB, DCAF8, NFATC2, ITGB4, TBCD, CDK6, PLOD3, AAGAB, SLX4IP, C17orf107, SBK1, SRGAP2B, TMEM63C, FN3KRP, ZMYND11, SIDT1, ALDH3B1, TYW1, USP11, TTC7A, LLGL2, SLC4A4, CHMP6, ARHGEF11, ZNF831, NME2, ANGPT1, TCN1, ZNF132, ZNF396, FLT3, MAK, TRAPPC5, FOXN3, CNTNAP3B, SCD5, ABCB8, ABCA13, RCHY1, KIF3A, UBAP2, DHX36, CEPT1, ATP5ME, CCDC77, RBM42, SELENOM, RHOG, SERF2, DYNLT3, JRK, TMEM158, GCC2, INHBB, GLS2, SPACA6, RANBP9, TAOK2, PABIR2, C19orf44, CCDC28B, DCUN1D5, KIF18A, STARD10, CTSZ, H1-1, MTUS1, ZNF805, CYYR1, PLXNA2, GRK2, TOMM6, FANCC, NPC2, CD300LF, NPBWR1, C19orf12, TRMT1L, MAOA, DIP2A, PRDM15, ATAD1, ZNF738, LASP1NB, RNPS1, NUCB2, NIPA1, SLC22A5, BTBD19, ZNF529, SLC16A7, DHTKD1, HTRA3, AFF4, DHRS9, NETO1, TRIM45, GRPEL2, TMEM167A, CLASRP, CD320, PSENEN, TOLLIP, MICALL2, FOSB, LAMP3, TK2, EXOC6B, RBM43, SLC5A9, NTN4, TCN2, TSC1, DNAJB12, FDX1, PPP3CC, IL18RAP, LCK, A3GALT2, ACER3, GKAP1, HAUS4, GYPB, SHISA5, IL12RB1, CFAP54, ALOX5AP, RIBC1, GIGYF2, PARPBP, YJEFN3, RPL22L1, FDXACB1, MAP3K15, NPC1L1, RAB5IF, FLYWCH1, IL2RG, ATL2, PARM1, DENND2D, AKAP8L, MAP2, SLC49A3, CTPS1, LAMTOR1, USP3, CC2D1B, ERBB2, NAA35, AMOT, C21orf58, KLHL35, ZNF146, SYT11, CIB1, AP1S1, POLN, CD96, PPM1K, STK39, SRGAP2, PPM1H, CPM, DRC4, ZDHHC5, KCNJ2, TAPBP, FKBP9, GALNT12, CDIPT, DHCR24, BDH2, CNTLN, KBTBD7, ACVR1B, DCTPP1, ACAT1, NCALD, MAN1B1, FKBP14, GK5, HS1BP3, PEAK3, TC2N, KCNE3, PDZD7, AEBP2, FGD4, CHST12, SLC30A4, SEC11C, CASP1, IL13RA1, TMIGD3, FTL, TLR2, LHFPL2, ZNF566, PERP, TIGIT, LENEP, AMOTL1, SAMD3, DNTTIP1, MZT1, OCRL, KLRC1, ITFG1, RSPH14, PITPNC1, STARD3NL, CCDC157, TGFBR3, HRK, ECE1, CD81, LY9, NUTF2, RER1, PPP1R3E, TDP1, RNASE3, SLAMF1, RABL3, ZNF550, SLC39A13, MEGF6, ZNF770, PRSS36, STK16, SNX21, C3orf18, LRBA, OLFML3, FKBP15, DAGLB, RNF130, STIL, MTMR8, FASLG, LMAN1, AIRIM, KIF24, RPL3, MYADM, LNPEP, ORAI1, UPK3B, SPATA6, CSTA, AFTPH, BPNT1, WSCD2, KIFAP3, NUSAP1, ZNF275, CD40LG, HMCN1, KATNB1, SLC22A15, UMPS, ETNK2, NDUFA1, SRI, PLIN5, ARHGEF3, PSEN1, DPY19L4, ABCB9, S1PR1, SAMD15, KLHDC7A, GPS2, TNFRSF13B, MGAT4A, CEP68, TMEM119, KHNYN, CHMP4B, MAML3, PRP4K, CSPP1, DIPK1A, CPTP, APOBEC3H, PTGDR, EGR1, GPATCH1, CPNE8, DMKN, LOXL3, EPN1, TMEM121B, SNRNP70, SPOCK2, ZNF506, ITGA2, TRAF4, EMILIN2, ABHD14B, ZMAT2, CAV1, TMPPE, ARHGAP29, ALMS1, ZNF664, UACA, PHF21A, TMEM11, SPTLC2, IQCC, KANK3, GADD45A, LRRFIP2, PER1, RASAL3, PTCH1, GNAO1, TSG101, IGLL5, NCAPG, PDCL, ZNF260, TRIM23, RNF212, HMGB2, PHF23, ZMIZ1, IFNGR2, FBXW7, ESM1, RELL1, CRISP3, RBM25, ZNF420, NSFL1C, HLX, SLC48A1, SLC25A24, MFSD11, COX16, TENT2, PWWP2B, CFAP97, FAM193A, STAC3, DUSP1, SLC2A5, RTF2, ESPN, PTPN4, EEF2K, IRF2, TRAT1, ZBTB47, DYRK2, KLF12, ST6GAL1, SLAMF7, MYO6, ITPRID2, WDR54, PDIA4, TMEM185B, CD38, TTC19, CFH, GPR137, EBP, UCHL5, NLRP6, ZDHHC19, SEC61G, H1-4, PARP15, ZFP36, MDM2, PRDX6, STYXL1, MFSD1, LAMA2, CGN, DOCK3, NOS1AP, MDFIC, PARD3B, HNRNPK, ICA1L, DAZAP2, MEIS1, PTPN7, PLEKHA1, GABRB2, SLC38A1, AHRR, DFFB, RFX1, CLEC4E, HGF, HID1, GPR83, CDK5R1, GRB2, CEP350, SPPL2B, IL2RB, ZNF213, SH2D1A, SH2D2A, THBS3, RGS1, ANKRD17, SPRYD7, RORA, MED20, ATP6V1E1, GPR63, COL13A1, TYROBP, SCN9A, PLAG1, RNF41, CLIC5, PLIN4, TREM1, EVI2B, EIF5A2, ZFAND6, DLST, SLC25A15, CLEC2D, DNAJC19, HADH, H2BC10, PCP2, CXCR2, SKA3, SLFN12L, AVIL, PPIL1, IFIT1B, ARMH2, USO1, NLRC3, ARMC12, FOLR3, FAM177B, FANCF, UNK, PTEN, AKAP13, GBGT1, NEXMIF, ZC3H3, HLCS, POLR1F, PTOV1, KCNMB1, AGTRAP, IL17RA, ERV3-1, PIK3AP1, C1orf21, PSMB8, TESMIN, KAT8, NPRL3, BCL2, AMMECR1, RASA4, BLMH, SERTAD3, TRMT61B, ERGIC1, PHAX, MYO7A, RBM39, SERPINA1, PPP2R2B, SUCLG2, JCHAIN, CEP78, BASP1, SLC22A16, KCNE1, TBC1D17, ITGA3, CDC123, ATXN2, HTR6, PCSK7, TMEM237, MYB, ST20-MTHFS, XCR1, USF2, C10orf105, MTX3, CARD11, TBC1D2, EOMES, BLM, MYBL1, TMEM106B, PSME3IP1, RHBDD1, TSTD3P, SCN1B, ZBTB17, TTC12, PRKCH, FOXC1, NR4A2, AZIN2, DGKE, ZKSCAN2, TASL, JUND, C1orf162, ZNF737, VASH1, PGPEP1, KLRB1, NPTXR, SGMS2, ATP2A1, TES, GABARAP, FAR2, CEACAM6, DISP1, RAB11FIP5, FBXO42, IFNLR1, KLHL8, KCNA3, INSR, HIPK3, PRMT5, ZNF708, SAP18, PYCARD, NEO1, BCAR3, SLC7A7, BRI3, VSTM4, S100PBP, VSIR, OTUD5, CARMIL1, ZNF829, ZNF491, TNIK, FLVCR2, UFSP2, C16orf54, HACD3, DNAJA4, ZNF365, ZNF786, FAM169A, ZAP70, TRAPPC12, ADAM22, RRAGD, DSTN, INPP4B, LOC728392, ANKS1A, ARHGAP12, TDRKH, TNIP3, RWDD2B, GFPT1, OSBPL3, KMT5C, RAB5C, CNOT6L, TMEM64, SGCA, IQCN, HEG1, ZNF157, SALL2, PTK2B, MED25, NOD2, IL18R1, ZNF138, ATP6V1F, ZNF507, SIDT2, EIF1AX, ZNF101, RAB29, SPIDR, TMEM135, ENOSF1, NFE2, CCL8, GPR141, NCLN, GIGYF1, TUSC2, TMEM253, BAIAP3, LYVE1, LRIG1, THRB, CIAO3, SAAL1, ESF1, SYK, ABLIM2, ARPC1A, AGK, GAS2L1, ALDH5A1, ZNF37A, CTSF, USP19, RAD54L, ABCB1, CMTR2, CTSA, SMAP2, KLRG1, VSIG10L, VNN1, LCN2, RALBP1, SPATA25, PTRH1, HNRNPA3, SLC68A1, P3H4, ZFP37, CTSD, CHIC2, TTLL4, RNF135, PDZD4, TMEM181, BYSL, KHDRBS1, TSLIG3B, KIF23, GLDC, CELSR2, YIPF3, ALOX15B, ZNF430, TSHZ1, YES1, MCEMP1, CEBPD, PCSK1N, ABHD14A, ZNF875, FMN1, RIC1, STX6, NUP210L, IDH2, SLFN5, FBXO7, ZNF787, CD247, ARHGAP24, FAM234A, NIP7, BPTF, CYFIP2, ACRBP, PHF2, PPFIBP2, HNRNPC, TMEM200A, BTBD3, TMOD4, NLRP3, SMYD2, CNPY4, CSTF1, PLEKHG7, UPF1, HGS, SLC25A4, CMTM7, UGDH, ZNF608, SLX9, TMEM255B, NHSL2, SNX2, MCM6, TMEM208, EPOR, FLT1, PHAF1, TATDN2, DYNC2H1, FOSL2, ADAM12, FKBP5, HINT2, AGFG1, CD2, MEX3C, SPINT1, CPXM1, CEACAM1, EPCAM, SPSB2, CCDC17, RHBDL1, ZNF143, NHS, PDCD6IP, DKK2, AAK1, CFAP119, SPIN4, CRPPA, COL9A2, ATP6V0C, ZNF75A, DNAJA1, UPF3A, ADGRG5, DNASE1L3, NMUR1, LMBR1, ZNF384, BTK, C14orf119, WAS, CMTM1, YY1AP1, ZNF671, KIF27, MEI1, MBNL2, SLC47A1, TLR4, HSBP1, TMEM156, TMEM150B, CERK, ARMC8, LACTB, FAM171B, SYTL2, GRPEL1, NAE1, PRIM1, HSP90B1, GPR171, MCF2L2, PEX11A, FN1, DNAJB9, TEDC1, GLMN, LIMA1, IFFO2, RASGRP1, RILPL2, RAB1A, ANXA1, PHYKPL, TMEM171, CCDC122, NUDT16, SLC25A23, RAD9B, STK35, SLAIN1, GLIPR1, EVI5, ZNF555, CLEC12A, TLK2, EOGT, RAB40B, RFC1, CASP5, MZB1, GAGE10, KCTD18, LTAP1, PRDX5, SP1, FUZ, RAB5B, PLEKHF1, MGAT1, ZNF91, MMP8, LTBR, ETS1, BEX1, DAB2IP, BRD8, RAB7A, MARVELD1, UNC45B, GAB1, F12, PTK6, WDR53, TNFRSF17, CD3G, SYTL1, ASAH2B, GNPNAT1, SLC39A8, RAB24, METTL2B, KCNH3, FAM32A, ZNF730, NUMBL, DIPK2A, GGT5, ATG3, VOPP1, ASB16, FLACC1, STX11, PPP1R16B, DNAJC13, LANCL1, MYO15B, COMT, POGLUT3, NSUN7, FEZ1, TPD52, JDP2, AKAP7, WDR49, TPRG1, RFX2, SFRP2, ENPP5, DNAJC4, SLFN13, ARHGDIB, DMXL2, GPRIN3, PSMC2, USP22, BMP1, GZMM, SKP1, FCER1G, CARD19, R3HDM4, PGRMC2, CADM1, MIER3, FZD3, IL4R, MTERF1, CHIC1, ALDH18A1, ACAD11, CLCF1, RETN, LRFN3, ITPKC, PITRM1, AKR1B1, GOLGA3, SH3BGRL3, DUSP22, ZNF600, MILR1, APIP, LIX1L, CD163, ZNF827, EDARADD, RALB, CHST14, PHF24, CHKA, ZFTRAF1, ORAI3, ITM2C, WDR82, MATK, SFRP1, SPNS2, LRFN4, FAM229A, CDC42SE2, CCND2, NCKAP5L, SLC4A7, BCAT1, ZBTB14, ITSN1, CLSTN1, NDUFAF3, PPP4R1, ADAM9, PIGQ, SERPINI2, UAP1, CTRC, CEP126, SPTAN1, CCDC89, AQP3, CPSF7, CYP4V2, FMNL3, TGDS, ETNK1, CHPF, TMEM41A, RNASE1, CFP, PNMA3, VAMP4, PRKCQ, ENTPD1, FIG4, SELENOW, SGPP2, GPR15, RENBP, CLEC5A, ADA, CEACAM8, AGER, ELAC1, MACF1, TTC5, INTS5, UBE2T, BCL3, ECHDC3, RNF144A, KLF4, TEFM, SYCP2, STN1, CTDSP2, TLR5, GLS, PRR13, COL6A2, C7orf25, ADAM17, MAPDA, C1orf226, MAGED2, CACNB4, ANXA6, TRIM7, RHOF, ZNF709, C1orf105, PIGL, NLRC4, PLAC8, BIN1, UNC119, ZNF354A, CHI3L1, KMT5A, SSU72, ZNF544, WDFY2, CHD7, IRS2, ABHD4, CELF1, TRIM6, IL32, CCDC154, DRC2, EFEMP2, SLC35D1, HEPACAM2, TTC16, EXOSC8, DRC8, NAP1L3, MANEA, NPM2, CNGA4, KIAA0040, TNFSF8, DNAAF4, SH2B2, ARHGEF40, SUN2, CD3E, CSF2RB, ADHFE1, EXOC1, LAX1, USP13, NKIRAS2, EXT1, DLG3, ITPRIPL1, GGA1, DNAJB5, GARIN1A, KIAA0930, ZMAT3, IRF2BPL, SSR3, TIGD3, ZNF718, PLCXD2, ZNF467, SMAD3, RHOT1, NEDD9, NT5DC1, ENPP4, CLTCL1, GLP1R, XPA, RFX7, MCF2, RUMY1, TRIM66, RBM47, IFITM2, LILRA2, SMCO3, PTBP2, STAT4, MAGI3, TRAK1, GEMIN7
Column: Table1.xlsx-Full_DEG_list_INOCA-Genes_with_p_0_05

Genes (1839): TNFRSF21, MB21D2, C3, CACNB3, TNFRSF25, HES2, RAMP1, SLC1A7, CYYR1, AIM2, HYAL1, FGFR2, S100P, IGF1, FCER2, UBE2B, IQSEC1, PPP1R18, AICDA, SIDT2, ATG101, SMCHD1, TNIP3, KCNJ8, OR6N1, GLUL, DRC12, ZNF396, ARL14, SLC10A3, DCN, TREML1, ENTPD5, CDH2, ACP2, LGMN, SLC1A2, CMIP, TNFAIP6, SPINK9, CIRSR, HAS1, KRT86, UTS2B, LOC128071547, PKIB, PLK2, PPP1R17, TMEM244, NEURL1, IL17B, B3GNT8, ARL6IP6, FANCC, B3GALT2, PMAIP1, MAFB, SDS, PRTN3, TMEM53, GATA6, LMTK1, GNA14, RAB4A, HAL, TRIP10, S1PR3, PTGR1, ACER1, PRIMPOL, CEP295NL, MTARC2, SASH1, TRIM49D1, TMEM204, GNAQ, ASIP, NR4A1, ITLN1, NINJ1, RIPOR2, SLC14A2, TTC8, MKLN1, SLC44A3, CNTNAP3, ENTPD3, WNT10A, PAQR6, TRPM6, CAV2, QRSL1, CSNK1A1L, MARCO, ADIRF, HAPLN3, ARHGAP29, CDKL5, CXCR1, UNC45B, CD6, FBN2, TRIM49D2, PITPNM3, OFD1, CRISPLD2, MXRA8, GPR20, EFNA1, DEFA1, GPX3, B3GAT1, CCBE1, ICOS, TEX101, HPGDS, ALS2, UBN1, FNBP1L, CFAP251, MMP9, COX6A2, OR11G2, S100A2, ICAM3, RASGRP1, OSM, PPM1J, PAGE5, FAM240B, FBXO15, PEAK3, RHEX, CD9, PM20D1, GAPT, CAMK4, LPL, TIGD3, DSP, TSEN34, ARHGAP28, SLC29A1, ZFYVE26, TAFA1, TMEM38A, VPREB1, GATA1, RBM44, CNTNAP3C, PACSIN1, OOSP4A, CDYL2, TTC39C, RNF149, EME1, FPR1, AVIL, MINDY1, KCNG1, NOPCHAP1, NRIP3, SOD2, UTS2, NRBF2, GJB6, ARAP3, CAMK1, LMCD1, CLEC4C, NRIP2, ABCC3, NEFL, GEM, WIPI1, NDEL1, PTGES3L, CCDC149, WDR62, DPP4, PLEKHG4B, LEF1, TIGD2, SLC38A11, IRGM, RCAN3, CFAP45, CC2D1B, MT-ND2, PRSS3, NR5A2, STMP1, AP5B1, MB, STEAP4, NOG, PADI2, LTBP3, ACSBG1, DLGAP5, LANCL3, BRDT, CYP4F12, CCL20, PRDM5, THEMIS, CHST13, KRT18, OXER1, PCDHB13, SLC12A3, PRR23C, GLI1, SOAT2, SLC24A4, LYNX1, DHRS9, MAL, TMPRSS3, CREB5, SGSM2, C3orf62, CD19, MBOAT2, SULT2A1, ARPP21, ASRGL1, PF4, LIN7A, LRG1, ORM2, SLC7A5, SLC25A51, CAMK1D, OR7D4, BBC3, MPZL1, MPL, MGAM, RAVER2, TSPAN15, NCR1, NR3C2, FOXI1, LPCAT2, DRC7, TEX52, PCLAF, NR6A1, OR3A3, POLR1G, DPEP2NB, PIK3IP1, SLC7A8, BANK1, LETM2, FLT3LG, DYDC1, ST6GALNAC2, SRPK1, NTNG1, LGALS12, SMIM31, LEPR, ITGAE, TACR1, SAMD11, TCEA3, KIRREL3, VSTM1, MAPKAPK2, GUCY1B1, SCGB1C1, DNAJC5B, CYTL1, JAKMIP1, XKR8, CYP4F3, DUSP28, ELL3, KCNJ6, CCL3L1, UTRN, ZNF746, OGFR, AMIGO3, TAFA2, PCSK1N, FKBP8, DPEP2, SPINK4, APP, ASPN, KIF21B, CPO, DHX34, CMTM1, STAR, TNS1, OR2A7, KCNK17, GSTA4, ISM1, FRRS1, ZC3HAV1L, RAB44, PAQR4, KPTN, CHI3L1, FOS, FNDC11, ATL1, DAB2, TNFRSF4, BAZ2B, UIMC1, RAB40C, DEPDC5, LCN8, AOC2, KCNH8, NRCAM, COL6A2, SLC2A8, PRG4, HYCC2, ZP1, TREML4, GPR39, FAM149A, WNT1, CDAN1, TSPAN6, MSR1, ILDR1, NCOR2, SVIL, H4C8, BICC1, TERB1, SNAI1, CDA, EGLN3, KCNK16, OTUD6A, TCF23, SLC26A8, KLF1, RTKN2, PNMA6A, SLC7A7, SLC46A2, SIRPG, DRC2, VNN2, CCDC50, GRHL1, DNAH8, NMU, PDZRN3, MBD6, CNRIP1, TMEM164, KCNK1, CACNG6, AP1M2, TCN1, VEGFB, PRELP, GNG11, SLC22A4, IL23R, E2F5, LRP12, TCP11L2, DNAJC25-GNG10, DUSP1, USP6NL, OR52N2, OGFRL1, RASSF6, SCGB3A2, RAB11FIP4, ANKUB1, SLC25A37, ALOX15, DSG3, GAS6, FAM170B, LYNX1-SLURP2, CUX2, PBX3, PROC, H2AC18, HECTD2, CD1E, CEP19, CEACAM3, MERTK, MAP4K5, CAVIN2, CMTM5, ERCC6L, CKB, PDLIM5, HES4, LTBP1, TREX2, ITGB3, ANPEP, MAPK9, CDH20, PLIN5, ABTB1, GALNT14, GSTM5, OSBPL1A, GAB2, TRPC6, ALPL, KRT1, MEOX1, RPS10-NUDT3, TNFRSF6B, NAV3, OLFML2B, TUBB3, ARHGEF33, ARL5A, PLEK2, GCSAML, MFAP3L, CLEC17A, TOGARAM1, UGT2B11, CDC14B, TNFRSF13B, MELK, FRYL, JAK2, F2RL2, SEMA3G, ASF1B, TMEM132C, ICA1, MAP7D2, DUSP16, ICAM4, PPP1R14B, CHST11, TRANK1, PPY, TIMD4, MYBPH, H2AC19, CACNA1D, ADGRG1, GGH, MMP11, PTGES, RNF227, ADCY4, LUM, CRYGN, CCDC102B, PPP4R1, ANKRD53, CNTLN, RGS13, POLGARF, MIPOL1, ARHGEF37, FNIP1, RGL4, TPO, ADAM23, MYCT1, CCR4, AFF2, OLIG1, CFAP263, RAI2, ST6GALNAC1, SNCAIP, HCAR2, WDR35, CXCL6, PPM1N, SLIT3, RGS18, MGP, BAZ1A, CCDC183, GP1BA, RFX2, BOLL, BTK, C1QA, PHF12, TARP, MMP25, TEKT2, SFN, AKAP5, GPR17, CD22, NTNG2, FRAT1, H4C12, ARHGEF40, ADARB2, MAP1LC3A, MS4A2, XK, KHDRBS3, ELAPOR1, KLK1, GPR143, PHEX, TECPR2, DNASE1L3, GUCA1A, DEFA4, NAMPT, KCNJ16, LOXL1, CCNB2, HSPA6, SCT, RUNX1, KIF1B, DNAI4, SOBP, SPI1, TSPAN16, CD274, MNDA, CD72, PIGX, HSPA4L, VSIG1, PIP5K1B, BMP6, TREM1, LY6G6F, BACE2, SLC2A5, MLF1, FEZ1, OLAH, RARRES2, MS4A4E, THSD7A, TAGLN, WNT16, LSM14B, ANO2, TAL2, KRT5, BLK, CRLF2, XYLT1, COQ7, SORBS1, TSPAN1, SLC45A4, NGFR, SOX6, FAM174A, CDH17, MAP1A, TMEM88, RUSC2, SMPD3, NKX3-1, PARVA, OSGIN2, TLDC2, OOSP3, SLC45A1, BNC2, MYL4, IGLL5, CYP4F2, TRAF1, PLEKHA5, IKBIP, ENKUR, IGLL1, RALBP1, FBLN5, AQP9, NDFIP2, KY, HGF, ULBP2, SEMA7A, CCNA1, KCNJ15, GZMH, ZMAT4, GRAP2, TINAGL1, MS4A14, TMEM252, NPR3, HACL1, DSC2, NR1I2, TGM3, ZFAT, GFI1B, COL4A3, PLXNA4, CFAP95, KRT81, PGA5, NCAM1, LOC128462377, RIN1, PRSS21, PI16, KDM6B, PKN2, COL18A1, OR2C3, MS4A1, SPON2, ARG1, NEDD4L, CD300LD, SHOC1, FRAT2, C19orf33, KRABD1, CXCR5, CHAD, ZNF556, POFUT1, PGM5, ABR, SORL1, SSH3, TMEM116, RPS6KA2, TBC1D8, CCL4L2, C2, SLPI, SPOCK2, CD5, SFTPD, CHIC2, PAPSS1, G0S2, HAMP, PLAGL2, IFRD1, CD207, TFR2, CXCL8, ADAM8, SCML2, NCF4, RRAS, XCL2, CD79B, PTGER3, SLC35F3, CD177, MCF2L2, ZNF385C, MRAS, YPEL3, H4C1, ASB2, CR2, ADM, KLHL14, GP9, TP53INP2, CXCR2, FXYD6, SMIM41, SH3BGRL2, LRRC4, DNAAF11, AKAP17A, TEX2, FSTL1, TNNT3, GALNTL6, SMAD5, SERINC2, XPO6, ERRFI1, TFF3, PPP2R5B, S100B, KRT26, CSF1, CCL25, IFIT2, SLC24A3, PGLYRP3, IL33R, CFD, LILRB1, NECAB2, KLHL33, CTSL, PLVAP, VIT, NRP1, DGAT2, KRT2, HSD3B7, PTK7, HDAC7, CTTN, PTGS2, PKIG, PHF24, CPNE5, CDKN1C, UGT2B28, LARGE2, SVOPL, ACSL6, SRARP, PTCRA, SUSD4, BTNL3, FGF23, TLR10, XKR3, SYTL3, OTX1, LCN10, DYSF, UPB1, EPB41L1, PTPRS, SEMA3C, FLT4, ZNF486, ECHDC3, C21orf58, ANGPTL4, OR6K6, DUSP4, FCRL2, TCEAL9, PIM1, LGR6, TNFRSF12A, CSAD, THBS4, ATG2A, THAP10, IGSF23, IL6ST, SLC38A3, TRABD2A, PLPP2, CDADC1, HEATR5A, EXOC1L, RNASE3, TAS2R40, OR2A4, CALD1, TMIE, CYSRT1, FFAR2, LY96, SDR42E2, TEX54, ZNF860, FGF13, NFILZ, EGLN1, P3H2, ACSS3, CENPU, MAF, NCCRP1, TEC, CD248, JSRP1, MRC1, CEMP1, ATP10D, CXCL1, HMSD, C12orf71, PRG2, VIPR2, CEACAM1, KIF26B, LY6K, GDPD3, ERBB3, AZU1, MBTD1, UBN2, BMX, LRRC14B, IDO1, ITPRIPL1, TPSAB1, TET2, ABHD5, CA4, TAS1R3, UBASH3A, PIERCE2, CPA3, CADM4, IRAG1, HMOX1, SPMIP5, ELOVL7, NALCN, SEC14L1, INSIG1, HCAR1, WDFY3, PRRT2, CRYM, SCCPDH, XAGE1B, MAK, RBM11, TLR6, CYP1B1, NOS3, B4GALT6, FAM167B, PLEKHD1, CHMP4C, PGA4, HES1, H4C4, CYSTM1, GTSF1L, TWIST2, MT3, KLRC3, SERPINB2, KIF27, ZNF12, CLEC10A, PKMYT1, ROR2, KLRF1, CD3G, ST14, PTGDS, PPP1R1B, ALDH6A1, EPHA1, CXCL10, SPATA21, TPBG, MAN1C1, CSF2, PALM, HIPK2, LDB2, BEND5, FNDC3B, KCNA5, LIMS3, ZNF318, ENPP2, GCA, RAB38, DRC1, TMEM255B, KALRN, SMOC1, LGALS9B, FOSL1, CCN2, LYPD6B, SMPDL3A, HDAC4, VMO1, CYP1A2, CCR8, KLHL2, FHL3, NRG1, RNF19B, ADORA3, H3-3A, PTGES3L-AARSD1, TRIM54, HOXA7, C5AR2, SCUBE2, ITM2B, MBOAT7, PLPPR2, UGCG, SNTN, PRC1, SLC6A6, PTGDR2, ABCA1, CABP4, RAMP2, CHN1, FAM53C, KATNBL1, FGFBP2, LTC4S, FAM171A1, ASPRV1, S1PR5, SLC4A3, COL4A4, HTR7, C1RL, ZNF703, CD200, FRY, SLC12A6, TRIM69, OXGR1, PAEP, FPR2, NIBAN1, DNAJC12, GUCY2D, SMIM1, MGAT4B, GZMB, LAMP5, SPRED1, CIB3, LRP10, ITGB8, IL6, CLINT1, LIMCH1, CD3D, GPRC5A, YES1, ELP1, CYSLTR2, CHL1, CABLES1, ALDH1A1, E2F6, GJD4, SFRP5, TMEM140, IFITM2, ANGPT1, CA6, MID2, SLC35G2, KLHL21, MYO15A, TZMP1, SHOX, PCDH12, SLC19A1, MAJIN, FIBCD1, BASP1, G6PD, MPPE1, CDH1, AVPR2, PRKCZ, H1-2, CCDC125, FAM177B, RAB15, RNASE2, TPM2, MMP23B, EMP1, LOC102724971, BEST1, CCDC126, DERL3, ZNF683, CCR3, CRPPA, CCL8, LPAR4, R3HDM4, ETV2, TEX30, PLD4, TLE3, DDTL, HKDC1, DEFA3, CCDC181, ENHO, MYL2, DPPA4, CA8, RSPH14, LYRM1, RBPMS, TDRD9, NIPAL4, HES6, NTRK1, XCL1, EDARADD, MATN2, SLC18A2, APBA2, PHYHD1, TM4SF19, SPATA4, BAG3, CD79A, CD28, RPS4Y2, FCRL5, GLT1D1, CELSR1, LIMS4, ZNF440, APLF, GP1BB, GPR173, C1orf198, ANKRD34B, SYNPO, LITAF, LRCH3, RNF32, LIX1, RFLNB, MXD1, FAM86B1, SMIM5, CD81, PAK3, PLEKHG7, BCAN, INKA2, CD8B, PTPRK, LYPD2, DENND2B, C1orf53, PCDHGA12, UGT8, L1TD1, TMEM176A, PDCD1, DEPTOR, KCNC1, LAMP2, LAG3, H3-7, OSBPL2, MTUS1, PODN, PTCH1, CYP46A1, BCL11B, STMN3, AK7, FAM169A, IRF8, PARD3, SRGN, COL19A1, CKMT2, TNFRSF8, NUPR1, PDE4D, SRPX, CLN8, TLR9, REG4, VIL1, UBALD2, TNFRSF11A, ZNF597, OLFML3, LMBRD2, C2orf80, TJP3, SAMD13, RAB6B, EPAS1, PRR33, LIM2, RICTOR, SEZ6, ORM1, CIART, PTTG1, MFSD2B, SOX5, TEKT3, CCNP, CYP27B1, SBNO2, PMCH, UBQLN4, CCR7, RAB37, CASS4, CAT, DKKL1, CLC, H4C2, CRB1, PLEKHM1, LONRF3, C8orf89, TMEM130, PLD3, TMEM71, HDC, VAT1, SCN9A, PRSS35, GLB1L3, EPHX2, ODAPH, ZBTB32, SPIC, CACNG8, LOC400499, CD8B2, CTSK, ABCC6, BPIFC, BSDC1, RAF1, AKAP6, ZNF516, LAIR2, PCDHGC3, CFLAR, LRRC36, CNFN, TROAP, CADM2, CTTNBP2, DOCK5, COLGALT2, HACD1, IL1R2, SPINK8, ANTXRL, DCUN1D2, SYTL4, ZG16B, CEBPE, IL5, MYO10, PPDPF, GNG3, TMEM255A, EDAR, HYKK, RYR3, MSL1, SLC22A1, ASAP2, FCRLA, GGT5, MECP2, CCL23, CMTM2, QPCT, POLM, COCH, IL32, NCBP2L, PRSS33, ZNF366, AQP3, GPM6A, C17orf107, PHOSPHO1, TRIM51, BIRC6, BAALC, RXFP2, DRAXIN, CERS6, FCRL1, BFSP2, ALCAM, CLU, SFTPA1, CRIP3, PLEKHG1, CFAP92, BEGAIN, CLIC5, BSPRY, STON1, C20orf204, MARCKSL1, C1orf54, SEMA5A, GATA2, TMEM171, STEAP1B, IFFO2, ZWINT, KCNA2, ZNF658, KCNK10, CYP7B1, H2BC18, WFDC11, NLRP7, LRRN3, ALG1L2, APBB1, ADAM12, AVP, LYPD1, FANCD2OS, MT-ND1, CD300H, FHIP1A, SDR16C5, PPP1R3B, ADGRE3, SERPINE1, CHODL, EHD3, C5orf22, BEND6, MARCHF3, H3C10, F11R, CDH23, AEBP1, MAPK14, GNAI1, PRTFDC1, GNG10, NTM, ALOX12B, CFAP97D2, PI3, NDRG2, OR7C1, PLK1, VPS9D1, PGBD4, SNPH, ATP13A2, CAPN15, PDGFB, POU2AF1, IRF7, RAB36, FAM81A, CSF2RB, FABP2, MALL, TIPARP, SRXN1, MYBL2, FHIT, LHFPL6, DENND6A, ACOX1, FANK1, P2RY6, TLCD2, FFAR3, MAPK3, KCNJ2, COL24A1, TNFRSF11B, MT-ATP6, LOC728392, DKK3, SSTR3, RNF24, FOXB1, FCER1A, ACOT11, DENND11, PLEKHB1, FLT3, OR6K3, CD40LG, FZD6, DGKA, PBX4, EPN2, ANXA3, SEMA3A, SDC2, INPP1, LDLR, TCF7L2, HSD11B1, CLIC3, GPNMB, ME1, TMPRSS4, YRDC, TNRC6C, ADAMTS4, TMCC1, NSG1, ZNF467, METTL24, RGS2, TEX9, OPN3, EFR3B, PROX2, NDN, PERP, OR14L1, IFNG, MYO7A, TMEM8B, CCN3, B3GNT5, MADCAM1, BEX3, KRT73, SPACA7, STYK1, PLPP3, LIMK2, BHLHE41, SEPTIN5, TCN2, CD200R1L, KLF5, HLX, LOC128125814, PPBP, TMEM40, MAG, CCDC188, KIF24, GK, HGD, DLL1, EYS, FBXO30, CNNM2, IL1B, H2BC4, MID1IP1, ACSL1, EDN1, LILRA4, EBF1, RSPH1, CNTNAP3B, TMEM106A, TMEM200A, MORC2, TOPORS, GRB10, OGN, PLAAT5, SULT6B1, TIFAB, H2AC6, IGFLR1, OR2I1, FRMD4A, FAM3C, PRXL2A, ENPP3, OTOA, C19orf47, AKAP12, GSTM4, CSF1R, ZNF80, CYP11A1, POF1B, MACIR, AP2A1, DIXDC1, NBEAL2, TMIGD3, ZDHHC18, RCAN2, GTPBP2, TRAF4, ATP13A5, GPRC5D, OR1R1, MICAL3, APOC1, RAB11FIP1, HOXC5, MT-ATP8, BEND2, ERVH48-1, CD46, UGT2B17, IL4, USP15, ZNF66, LRRC26, PLLP, CEP63, DNA2, PJVK, GRAPL, SEC14L2, TRIM16, USP49, SPP1, NRXN1, OCLN, RORC, SLC5A10, FOXRED2, ZNF713, TRIM64B, MYL10, ZFP36L1, RAB30, CTLA4, SSPN, ERLN, FBXL13, CABP5, TPSB2, LAMA2, EPB41L3, ITPKA, P2RX5, KIF19, MIA, SV2C, PRKG1, RGPD2, CDO1, SYBU, CKAP4, ELAVL4, GADD45G, SELENOK, NAAA, KIAA1614, GPR171, TSACC, ANKRD40CL, DSG2, CFH, IL3RA, KREMEN1, CASK, TMEM176B, HEY1, THEM5, HSDL2, SLC26A1, TTC7B, CEP55, NFIL3, TP53INP1, ZFP57, NLK, MIDN, CRYBB1, MMP28, NEU1, PPP1R12B, MAFG, MS4A3, ASS1, ENPP5, TTYH3, SEMG1, ERI2, UGT1A1, CTNNA2, DAPK2, GPR34, SOX15, KIR2DL4, OSBPL10, CIB2, CAMP, AGMO, F8A2, FZD1, IL34, C1QB, ABHD12B, PIK3R6, ZCCHC12, PSAT1, EHF, ELK4, MANSC1, ACTG2, NKAIN2, IKZF4, PTPRN2, GPM6B, NELL2, APOC2, SPAG9, KIAA1671, SGO2, TIGIT, SARDH, PRELID3A, COBL, PDXP, PGPEP1, APBB2, RASSF3, KIF13A, KIR3DL1, SPMIP8, VPREB3, ABCD2, CCDC61, CLDN10, TDP2, USP10, IL5RA, SULT1B1, PRELID2, STK33, CPA5, IMPACT, TULP2, RGCC, WNT7A, ARHGAP9, TMEM210, PTMS, ZSCAN31, ACACB, BATF, KLRG1, PMM2, CD1B, FAM3B, BCL3, SH3BP5L, RAB25, SERPINF1, DPY19L2, TMEM273, TEAD2, LINGO3, SCN3A, B4GALT5, TESC, RAB7B, TMEM272, NFE2, H1-6, TNFRSF13C, EGR2, ANKRD65, VMP1, PRXL2C, TNNC1, REXO5, PYGM, SHD, ULK2, LILRA1, ZBTB42, ATP9A, GRIP1, TMCC3, F2RL1, CUEDC1, C20orf203, FBXO10, PKIA, ANKRD28, COL26A1, FCGR3A, NLRX1, NEFH, SNAP91, PPP1R3F, SLC4A10, NPDC1, C4BPA, TTC39A, SLC16A4, SYTL2, SLC26A4, DYNLT4, RHOXF1, LKAAEAR1, PIP4P2, APOBEC3A, GFPT2, DYNC2I2, KIAA0825, DBNDD1, RTN4R, CD8A, CDHR1, STX3, PDZK1, IGFBP3, DENND2C, NTN4, HLA-DOB, FBLN7, CFAP276, DTL, DHRS13, CD200R1, PYROXD2, H3C7, RALGPS2, PAX5, SLC2A10, SALL4, PNPLA1, PROK2, SPART, RAD9B, LEFTY1, H4C11, SERPINF2, EPHA2, HIF1A, TMEM98, RORA, LINGO2, TIMM22, PLAAT2, ADGRG3, SPACA3, IL10, RASGRF2, FFAR1, TGFA, BIRC5, ARL4D, SCAMP5, CPNE7, PLIN2, CASP3, HRH4, REPS2, ZNF565, CORO2B, CLEC20A, ELOVL4, TNFSF11, ATP23, RSAD2, FBXO16, XCR1, H3-5, DCP1B, CFAP58, CR1, AOC1, OXNAD1, GJC1, RBMS3, OLIG2, GRAMD1B, EPHX4, QTGAL, F8A3, GSC, NAA80, SCARA5, ST20-MTHFS, SENP7, MSRB1, CTSV, ABCG1, PLCL1, C1QC, PDLIM7, PVALB, CNTNAP2, FOXP3, TLCD1, C1orf210, COLQ, APOD, PRDM16, TFDP1, ALAS2, SHB, N4BP1, ZC3H12C, CSF3R, UTS2R, ADTRP, SLC2A3, PF4V1, TSHZ2, SLAMF9, INPP5A, SLC18A1, CHPT1, H2BC11, ECRG4, WNT11, CLEC5A, FAAH2, FIGN, MDC1, STMN2, PRSS41, LNP1, TGFB1I1, ABCB4, RSBN1L, SPINK2, BOD1L1, RHD, CACNB4, FCGR2A, HMHB1, FMNL2, CBS, MAP3K21, SNORC, WAS, MME, SELENOS, MYL11, MPRIP, ALDH7A1, TMEM145, CXCL2, PGLYRP1, KAZN, PRNP, ALDH1A2, FAM81B, VLDLR, FAM241B, RPGR, BTNL8, ITM2C, PHC2, PRRG4, ABHD4, CLEC4F, EPX, H2BC21, NSUN7, H3-3B, TNNT1, C7orf25, ID1, RESF1, RASD1, TTC16, PLAC9, ST6GALNAC4, ZNF552, ERICH5, ALAS1, GPA33, GLYATL1B, CD244, CCDC57, C1QTNF2, FAIM2, SPTSSB, FCGR3B, QRFP, HYAL3, MARK3, C8B, DTHD1, IL1RAP, DSC1, MX2, SPON1, SNX22, EPS8, LRRK2, CDKN2B, SLC45A3, ITGA2B, SORD, TPSD1, GPBAR1, TMEM154, SLC16A14, ZNF324B, CXCR6, SLC27A2, MS4A7, PZP, SOCS2, TNFRSF10C, SIGLEC8, CAPN5, TUBB1, TLCD5, PGCKA1, GNAT2, MYMX, SYT1, TM6SF1, HPCAL4, RHOC, ROPN1L, DNAI2, KIF3A, CD300E, MED25, SSTR2, IRS2, LRRC17, GPR27, CDK15, SLC41A2, VWA5A, MS4A15
Column: Table2.xlsx-Table_Generation-Gene

Paper: PMC11228317 (part 1 of 2)
